Paper: PMC6383413
Gene lists read by software from the paper's tables and supplementary files (Rummagene). Names were converted to human gene symbols, whatever the organism studied; row order is not kept.

Column: Table_1.XLS-Sheet1-GENE
Caption: in 19 MS GWAS studies (23–41) filed in the GWAS Catalog (https://www.ebi.ac.uk/gwas); such list (**Supplementary Table 1**)  List of genes that were gathered from the GWAS Catalog as associated with MS and that were used for this work  Click here for additional data file
Genes (246): ACTRT2, ADAMTSL1, AGAP2, AGBL2, AHI1, ALPK2, ANKRD55, APLF, ARHGEF10, ARL11, ASAP1, ASAP2, BACH2, BATF, BCL10, BRD10, BRINP1, BTNL2, C20orf202, C3orf80, CAMK2G, CARD11, CAVIN1, CBLB, CCL22, CCR4, CD28, CD40, CD5, CD58, CD6, CD69, CD86, CDC37, CDH3, CENPO, CHST12, CIMAP1B, CLEC16A, COG6, CSF2RB, CSGALNACT2, CSMD1, CTLA4, CTSH, CXCR4, CXCR5, CYP24A1, CYP27B1, DDAH1, DIPK1A, DKKL1, DLEU7, DSC1, EGFL6, ELMO1, EN1, EOMES, EPS15L1, ERG, ETS1, EVI5, EXOC6, EXTL2, FAM167A, FAM47B, FBXO48, FCRL1, FCRL3, FNDC1, FOXP1, FPR2, FPR3, GALC, GPC5, GPR65, GRB7, HACE1, HHEX, HLA-A, HLA-B, HLA-DQB1, HLA-DRA, HLA-DRB1, HLA-F, HS3ST2, HSPB1, IFI30, IFNGR2, IKZF1, IKZF3, IL12A, IL12B, IL20RA, IL22RA2, IL2RA, IL7, IL7R, ILDR1, INAVA, IQCB1, IQGAP1, IRF8, ITGA4, JAZF1, JDP2, KIF1B, KIF21B, KL, KPNB1, L3MBTL3, LMAN2, LPIN3, LPP, LTBR, MAF, MALT1, MAMSTR, MANBA, MAP3K14, MAPK1, MAPK3, MAZ, MERTK, METTL1, MLANA, MMEL1, MMP10, MMP8, MPHOSPH9, MPV17L2, MRGPRE, MYB, MYC, MYNN, NCF4, NCKAP5, NCOA2, NCOA5, NDFIP1, NFKB1, NFKBIZ, NPEPPS, OLIG3, PDE4A, PDZRN4, PHGDH, PITPNM2, PKIA, PLAU, PLCL2, PLEK, PLEKHG5, POPDC3, PRDX5, PRM1, PRM2, PRM3, PRR5L, PRXL2B, PTGER4, PTPRK, PVR, PXT1, RAD21L1, RASGRP1, RBM17, RCBTB1, RGS1, RGS14, RMI2, RNASEL, RPL5, RPS6KB1, RREB1, SAE1, SAMD12, SCO2, SH3BP2, SH3GL2, SHMT1, SLAMF6, SLAMF7, SLC15A2, SLC25A36, SLC2A4RG, SLC30A7, SLC44A2, SLC9A8, SOX8, SP140, SPEF2, SPMIP7, STAT3, STAT4, STAT5A, SYK, TAGAP, TBKBP1, TBX21, TCF7, TEF, TENM3, TET2, THADA, THEMIS, TIMMDC1, TLL1, TMEM39A, TMEM47, TMEM74B, TNFAIP3, TNFRSF14, TNFRSF1A, TNFSF14, TNFSF4, TNP2, TOP3A, TRAF3, TREH, TRIB2, TRIM2, TRIM42, TSBP1, TSFM, TTC34, TYK2, USP31, VANGL2, VAV2, VCAM1, VMP1, VTI1A, VWA8, WWOX, YWHAG, ZBTB38, ZBTB46, ZC2HC1A, ZFP36L1, ZHX3, ZIC1, ZMIZ1, ZNF433, ZNF438, ZNF746
